Paper: PMC9111213
Gene lists read by software from the paper's tables and supplementary files (Rummagene). Names were converted to human gene symbols, whatever the organism studied; row order is not kept.

Column: ALL-77-1616-s004.docx-0-ID
Caption: (Table S1) using sera from a random sample of adult COVID‐19 convalescent patients (Table **S2**)  Table S2  Click here for additional data file
Genes (11): BBS9 C9 C5 SUPT20H C12orf57 C2 C3 C4A C6 C7 PLAC8
